Source: Rummagene, which extracts columns of genes from supplementary tables. Genes are given as human symbols even where the study used another organism, and not in the table's order.

Genes (8): C1QB, CASP10, CHP2, FCGR3A, GAPDH, LGR4, SERPINB9, XBP1
Column: medscimonit-30-e941870.nxml-Table_1-Gene

Paper: PMC11552188
